Paper: PMC8461379
Source: Rummagene, which extracts columns of genes from supplementary tables. Genes are given as human symbols even where the study used another organism, and not in the table's order.

Column: mmc2.docx-0-Gene_symbol
Genes (6): FGG, APOA1, FGA, CCL21, PLG, FGB
